Gene lists read by software from the paper's tables and supplementary files (Rummagene). Names were converted to human gene symbols, whatever the organism studied; row order is not kept.

Genes (334): FOXM1, ZNF317, TBX5, ZC3H8, GATAD1, HIF1A, IKZF1, HSF1, PRDM1, GLI1, ZNF384, BHLHE40, LEF1, E2F4, OVOL2, ZFP42, ZNF708, HNF1B, KDM5B, MAZ, NR1H3, ZNF217, STAT5A, ZNF511, WT1, ETV1, ZBTB33, ZSCAN16, FOXC1, KLF1, EVX2, BCL6, ZNF589, YY1, TFE3, NSD2, HINFP, ZNF263, HMG20B, ZNF329, SMARCC2, KLF3, UBTF, ETV6, KAT8, ZNF382, EHF, POU3F2, RFX5, MIER3, ZNF669, ZKSCAN8, FOXA2, ZNF766, ZXDC, DEAF1, SNAI2, KAT7, ZNF680, DMRT1, RFX1, DUX4, E2F8, ZIC2, JUN, FOXP1, ZNF792, ZNF224, RFXANK, ZNF136, KLF12, CLOCK, ZNF449, HLF, HMBOX1, MBD1, ZSCAN22, HNF1A, NR1H2, FOXJ2, ZBTB7A, ZBTB48, ZNF436, ZNF41, SMAD4, RFX2, ZNF740, GABPA, ARID4B, EPAS1, ERG, ARID2, ZBTB7B, TBX21, ZNF331, ZNF597, ZGPAT, DBP, ZNF35, ZBTB18, ZNF83, FOXP2, ZNF257, NR2F1, EGR1, RXRB, MYNN, ZNF410, HES1, KLF11, TSC22D4, ZNF320, GLI4, SOX10, ZNF281, MTA3, SPDEF, ZBTB42, HHEX, POU2F1, ZNF711, ZBTB14, ZNF84, BATF, REST, ARID3B, ZFHX3, HOMEZ, ZFAT, AEBP2, ARID1A, FOXH1, KDM5C, ZNF134, SMAD5, ZNF22, PRDM6, TFDP1, ZNF274, ZNF264, OSR2, BACH2, ZEB1, ZBED1, ZNF816, ZNF33A, ZNF197, FOXD2, KLF4, SIX1, ZSCAN9, ZNF563, SMARCA5, NANOG, GMEB2, MYC, RFX3, ATRX, ZNF7, ZNF175, ZNF350, KAT5, GLIS1, ZNF467, SMARCC1, RXRA, NFYA, ZNF407, ESRRA, GFI1B, ZBTB11, ZNF768, SSRP1, TBXT, ZNF784, STAT6, MZF1, ZNF3, EGR3, DMAP1, ZBTB17, GLI2, XBP1, E2F5, ZFP28, ZNF121, ZBTB2, ZNF266, TCF3, ZNF547, ARHGAP24, SALL4, THAP11, ZNF490, BATF3, GATA1, STAT1, IRF1, POU2F2, SIX2, ZBTB16, BCL11A, E2F2, DNMT3B, KLF10, ZNF30, ZNF260, KLF6, SIX5, KMT2A, ZNF48, ZNF586, RBAK, STAT4, ZSCAN31, ARID1B, ZHX2, SCRT1, FOXP3, ZSCAN2, ZNF341, ZFP1, MIER2, E2F7, ZNF549, NONO, KLF15, BACH1, ZNF280D, PATZ1, ETV5, HMG20A, CTCFL, RUNX1, NFYB, FOXA1, ZNF143, CREM, RBPJ, FOXA3, ZNF85, E2F1, ZNF639, ZNF280A, SMAD3, ZNF652, SRF, TEAD3, ZNF584, ZNF574, TEAD1, ZNF770, PPARG, STAT5B, TFAP4, NFE2, ZNF528, ZHX1, NFE2L1, KLF9, ZNF618, VDR, BCL3, ZKSCAN1, SPI1, ZNF92, HIF3A, PPARD, ZNF778, EBF1, ZNF322, HEYL, SFPQ, STAT3, NFYC, SMAD1, ZNF554, ZNF418, JARID2, ETV4, ZNF76, E2F6, ZNF644, ETV7, PDX1, FOXK1, FEV, ZNF250, STAT2, DNMT3A, ZSCAN5A, ARID3A, THAP1, POU5F1, TBP, ZNF596, FEZF1, KLF16, RERE, ZNF18, IRF2, TEAD4, KDM5D, ASCL1, ZFP64, MIXL1, CREB1, EBF3, ZNF580, FOXO1, NFAT5, TCF4, CTCF, ZBTB6, VEZF1, E2F3, ZNF324, NR2C2, ZBTB26, PRDM14, TEAD2, ZFX, NR2F6, KLF5, ZNF8, ADNP, ZNF146, ZIM3, SMAD2, FOXO3, ZNF701, ZNF75A, EGR2, ZNF140
Column: 41467_2019_12714_MOESM4_ESM.xls-Sheet2-GTRDName
Caption: We employed stringent criteria and restricted our analyses to high-confidence 504 TFs where **1**  Supplementary Data 1

Genes (495): MNT, ZKSCAN1, ESRRA, FOXH1, HBP1, ISL1, NR4A1, SFPQ, NR2F1, KLF12, SNAI2, PITX3, STAT6, DEAF1, ZHX1, KLF16, KAT7, MXD1, MYC, ZNF701, BCL11A, ZFHX3, TEAD2, SMAD1, ZNF33A, ELF1, THAP1, DNMT3A, ATF3, CEBPG, ARID3B, E2F6, SRF, ZFP1, ELF3, TSC22D4, ZBTB2, ZNF436, ETV7, ZNF22, ZNF449, GATA1, GLI1, ZNF350, ZSCAN31, CREB3L4, SSRP1, MYCN, TBX5, OSR2, TCF7L1, ZFP28, RERE, LHX2, HMG20B, HOXA6, USF2, ZNF3, HMG20A, GATA6, PDX1, ATF6, SOX4, ARNT, TFAP4, RUNX2, ZNF563, GRHL3, ZBTB7B, KDM5A, NONO, TCF7, EGR3, ZNF134, ELK4, TGIF2, EBF1, MXI1, SOX5, E2F2, ZSCAN16, FOXO3, CLOCK, ZXDC, RARG, SALL4, PBX3, MZF1, CTCF, SATB1, ZIC2, IRF1, SP2, SMARCC1, CREB1, GRHL1, ZNF766, ATF2, HOXD1, SIX5, SIX2, FOXK1, STAT2, NKX2-1, ZNF260, ZNF490, AEBP2, TCF3, ZIM3, ZNF320, BCL3, KAT8, REST, ZNF146, TEAD3, ZBTB7A, ZNF41, ARID4B, NFYA, ATRX, GLIS1, EGR2, ZEB1, ID1, ZNF528, NRF1, MYNN, ZNF784, FOXA2, FOSB, VDR, ZNF792, NR5A2, SMARCC2, PAX6, LYL1, HIF3A, MYF5, ZNF317, ZSCAN22, HOXA9, MEF2A, HOXA2, CEBPA, FOS, ATF1, JUNB, KLF1, OVOL2, JUN, TBXT, MAX, TWIST1, DMAP1, FOXJ2, NFE2, SP4, ZNF92, LEF1, MEF2C, ZNF618, ZBTB16, IRF2, ZNF410, ZNF76, MIER2, RCOR1, ZNF7, ZBTB33, SPI1, TCF4, KLF6, ZNF84, HOXA4, HOXA5, HNF1B, KDM5D, SOX9, ZBTB11, PBX1, KLF9, ESR1, MAFF, ZNF596, NKX2-2, SCRT1, ZNF584, BACH1, NCOR2, TFDP1, E2F3, MAFB, TAL1, KAT5, ELF2, NSD2, FLI1, ZNF274, ZFAT, ZNF418, DBP, ZNF816, ZHX2, BACH2, SOX13, RFX1, ZNF263, PATZ1, TEAD4, DNMT3B, ZBTB42, DLX2, ZNF711, PAX5, SP140, MTA3, ZNF586, E2F7, ZNF121, MIXL1, JUND, TFAP2A, HES1, SREBF1, RFXANK, ZBED1, FOXC1, ZNF680, MBD1, ARID1B, ZKSCAN8, ZGPAT, NEUROD1, ZNF257, ZFX, HIF1A, NKX2-3, ZBTB17, ZNF264, ZBTB26, ETV5, E2F8, MLX, ZNF331, HINFP, RUNX3, HOXB13, DLX4, SMARCA5, ZNF639, FOXP2, RUNX1, SMAD9, IRF4, HOXA1, KLF15, GATA4, KLF5, EOMES, ZBTB6, ZNF644, ARID2, TCF12, RARA, ZNF341, NFATC1, SPIB, FOXA1, SMAD4, ZFP42, RCOR2, NEUROG2, MYOD1, MYB, CDX2, KMT2B, NFYB, TP73, ZNF75A, ZNF224, NFIL3, ID3, YY1, PAX2, SOX17, MYOG, KLF11, ADNP, KLF10, MEIS1, HEYL, RXRA, SP5, ZNF384, CREM, MITF, POU3F2, BARX1, STAT5A, ZNF324, HHEX, ZNF597, EGR1, RXRB, PRDM6, BCL6, NFATC3, ID2, SNAPC4, ETV4, MAF, HNF4G, FOXM1, NKX3-1, MXD4, PGR, EHF, PPARG, ZNF250, OTX2, E2F4, GRHL2, STAT5B, PAX7, RELB, ETV6, KDM5B, HES2, IKZF1, E2F5, NFE2L2, STAT3, FEV, MEF2B, ZSCAN5A, GMEB2, POU5F1, UBP1, ZNF669, ZNF197, NR2F6, ZBTB18, EPAS1, MECOM, ZNF574, MAFK, MXD3, VEZF1, ZNF281, STAT4, ZNF143, TCF7L2, ETS1, ZNF322, ZNF589, GLI2, ZNF140, ZNF547, CTCFL, ZNF511, ZNF85, FOXO1, HNF4A, MYBL2, HMBOX1, FOXP1, GATA2, MAZ, UBTF, PHOX2B, NR3C1, NFAT5, RFX3, POU2F1, ZBTB14, ZNF266, HLF, BARX2, TEAD1, ZNF554, THAP11, USF1, ASH2L, HOXD12, SPDEF, ARID1A, ZC3H8, NFYC, ZNF770, SOX10, GFI1B, TAF1, WT1, DMRT1, PROX1, BATF, TBP, NFIC, KLF4, ERG, AR, FOXD2, ZNF580, ATF5, RFX5, HNF1A, NFIX, ZNF8, BATF3, MIER3, ZNF280A, FOSL2, ZNF217, PRDM1, HOXC8, ATF4, GMEB1, ZNF30, E2F1, CUX1, ZNF35, ZSCAN2, RBAK, GABPA, NR2C2, ZNF778, ZNF48, STAT1, ZNF549, ETS2, GATA3, PBX2, ZNF18, HSF1, IRF3, TP63, TFAP2C, SP1, TBPL1, ZSCAN9, KLF3, CEBPD, TP53, ZNF382, ELK1, ZNF280D, FOXA3, CEBPB, ZBTB48, ZNF136, RFX2, FOSL1, HOMEZ, NR2F2, ZNF467, GATAD1, ZNF407, BHLHE40, ZNF175, AHR, NANOG, SMAD5, NCOA1, GLI4, ZNF329, TBX21, ZFP64, EVX2, NCOR1, DUX4, SOX2, ZNF768, KMT2A, JARID2, SIX1, ZNF652, FOXP3, ZNF708, EBF3, ZNF740, FEZF1, PRDM14, POU2F2, HOXC9, ZNF83, DLX1, BMAL1, KDM5C, ETV1, HAND2, ASCL1, ARID3A, TFE3, XBP1, SMAD3
Column: 41467_2019_12714_MOESM4_ESM.xls-Sheet2-GeneSymbol
Caption: We employed stringent criteria and restricted our analyses to high-confidence 504 TFs where **1**  Supplementary Data 1

Genes (322): ZBTB17, NR2F1, GATAD1, SIX2, ZNF589, ZBTB7A, LEF1, ZSCAN22, ETV5, GLI1, ZSCAN9, SCRT1, ZNF639, KLF12, SIX1, ZSCAN16, CTCFL, PRDM14, ZNF467, AEBP2, THAP11, STAT3, ZNF33A, DEAF1, HLF, RFX3, EHF, ZFP1, ZBED1, FOXH1, ARID1B, ZNF84, ZNF322, ZC3H8, THAP1, ZNF563, HSF1, HMBOX1, ZNF140, SPI1, ZNF644, CREB1, ZNF418, RFX1, SPDEF, ZNF384, DNMT3B, ZSCAN31, ZNF41, NR2F6, EBF3, E2F7, MYC, RERE, FOXA2, VEZF1, VDR, ZNF410, ZNF669, ZNF320, TEAD3, MIXL1, ZNF768, ZEB1, KAT7, ARID4B, IKZF1, TFE3, PATZ1, BACH2, ZBTB11, ZNF264, ZIC2, KLF15, MBD1, ZNF121, ZBTB33, ZXDC, RBAK, NANOG, E2F5, ZNF596, ZBTB26, ZNF317, ZNF350, TFDP1, ZBTB2, ZNF701, STAT6, BACH1, ZNF708, ZNF8, RFX2, STAT1, HES1, POU3F2, STAT5B, GLI4, TBP, KLF3, ETV7, DUX4, ZNF175, ZFP28, ZNF436, SRF, ZNF792, ZBTB42, ZNF280D, TBX21, PDX1, FOXJ2, POU5F1, ZNF263, FEZF1, E2F4, TBXT, ZIM3, ZNF580, ZFHX3, TCF3, HINFP, ZGPAT, ZFP42, KDM5D, PRDM1, HEYL, BHLHE40, WT1, ZNF584, ZNF75A, ZNF18, HOMEZ, FOXK1, DMRT1, ETV4, HMG20A, ZNF260, ZBTB14, CREM, ZNF35, ZNF331, ARID1A, SFPQ, DNMT3A, NFAT5, ARID3A, ZNF30, BCL3, CLOCK, YY1, ZKSCAN8, SMARCC2, ZNF3, ZNF547, KLF4, UBTF, ZNF83, SNAI2, SMAD2, KAT5, ARID2, IRF1, SMAD4, FOXP1, ZBTB6, EGR1, ZNF618, ZNF490, FOXM1, ETV1, ZNF274, ZNF549, ZNF680, GLIS1, FOXC1, E2F8, ZNF266, ZNF329, SIX5, ZNF341, KDM5B, ESRRA, TEAD2, ZNF257, NFE2, ZNF134, EBF1, TFAP4, KMT2A, BCL6, SMAD1, ZFX, BATF, ZBTB18, E2F1, XBP1, FOXP2, KLF16, CTCF, STAT5A, RFX5, DMAP1, TBX5, ZNF7, KLF9, OVOL2, MZF1, FEV, FOXO3, ZNF250, JARID2, ZNF586, NFYC, ZNF778, ZNF407, ZNF324, ZNF92, NSD2, GFI1B, RFXANK, ZBTB16, POU2F2, ZNF280A, ETV6, E2F3, ZSCAN5A, ERG, TCF4, NFE2L1, EPAS1, ZFP64, ZNF449, ARHGAP24, STAT4, ZNF784, ZNF85, ZNF143, SSRP1, ZBTB7B, TEAD4, ZNF597, EGR3, SALL4, ZNF136, SMARCA5, ZNF711, KLF1, ZSCAN2, MTA3, SMAD5, ZHX1, NONO, SMAD3, MIER3, PRDM6, RUNX1, ARID3B, ZNF281, ZNF146, OSR2, BCL11A, GMEB2, HMG20B, ZNF76, E2F2, ZNF816, ZNF511, ZNF652, TEAD1, MAZ, KDM5C, ZNF574, NFYA, ZNF766, ZNF554, KLF11, IRF2, FOXP3, ZNF740, STAT2, DBP, NFYB, ZNF770, HHEX, EVX2, KLF6, BATF3, SOX10, MYNN, ZNF382, KLF5, REST, FOXO1, KAT8, SMARCC1, POU2F1, EGR2, ZNF528, E2F6, NR2C2, ATRX, TSC22D4, ZNF197, ADNP, ZFAT, JUN, ASCL1, ZBTB48, FOXA3, ZKSCAN1, ZNF217, MIER2, ZNF224, FOXD2, KLF10, GATA1, GLI2, ZNF22, ZNF48, ZHX2, FOXA1
Column: 41467_2019_12714_MOESM5_ESM.xls-BRCA-TF; 41467_2019_12714_MOESM5_ESM.xls-COAD-TF; 41467_2019_12714_MOESM5_ESM.xls-PRAD-TF
Caption: We then extracted tissue and cancer type-specific peak sets from ATAC-seq-based chromatin accessibility data sets1**2**  Supplementary Data 2

Paper: PMC6789008
